Paper: PMC12686773
Source: Rummagene, which extracts columns of genes from supplementary tables. Genes are given as human symbols even where the study used another organism, and not in the table's order.

Column: JBG-143-152.nxml-TABLE_2-Candidate_genes
Genes (10): ARSJ, CEP120, CNTNAP5, EPHA7, FAM135B, GNAI1, MGST2, NPHP3, PPIC, ZDHHC14

Column: JBG-143-152.nxml-TABLE_3-Region_Mb_a
Genes (33): ABHD6, ACOX2, ADAP2, APPL1, ASB14, BLK, DNAH12, DNASE1L3, FAM167A, FBXW8, FDFT1, FLNB, HESX1, HRK, KCTD6, MRPL32, MSRA, MTMR9, MYO1D, NEIL2, PDE12, PINX1, PRSS51, PSMD11, PXK, RHBDL3, RHOT1, RNF135, RNFT2, SLMAP, SOX7, XKR6, ZCCHC24

Column: JBG-143-152.nxml-TABLE_3-Candidate_gene
Genes (18): ANXA11, ARSJ, CDK5R1, CEP120, CNTNAP5, EPHA7, FAM107A, FAM135B, GATA4, GNAI1, KCTD1, MED13L, MGST2, NAMPT, NPHP3, PSMA2, RPP14, ZDHHC14
